Paper: PMC9050731
Gene lists read by software from the paper's tables and supplementary files (Rummagene). Names were converted to human gene symbols, whatever the organism studied; row order is not kept.

Column: 41467_2022_29668_MOESM4_ESM.xlsx-Figure_2b-Unnamed_0
Genes (10): IL13 IL4 IL21 IL6 IL10 IL2 IL17A IL9 IL17F IL5
